Paper: PMC7332500
Gene lists read by software from the paper's tables and supplementary files (Rummagene). Names were converted to human gene symbols, whatever the organism studied; row order is not kept.

Column: 41389_2020_245_MOESM2_ESM.xls-MSLN_high_cancer_genes_higher-Gene
Caption: Supplementary data
Genes (31): PRSS8 BICDL2 CAMK2N1 MROH7 EPN1 PLK3 SHISA5 TNK2 ELOVL1 RARG SLC68A1 PCBP4 FKBP1B VILL PPDPF MSLN ALS2CL TWF2 CAPG LYPLA2 RAB11FIP5 EIF1B LRRC42 NDUFAF3 TRAK1 MUC1 DBP KCNN4 MGAT4B MAP3K11 PITX1

Column: 41389_2020_245_MOESM2_ESM.xls-MSLN_high_cancer_genes_lower-Gene
Caption: Supplementary data
Genes (55): SLC17A5 BRCA1 RUMY1 PPFIBP1 SEC23B GOLT1B LDAH SMC2 C1orf74 SLC35B3 PM20D2 OAT CCDC34 ESF1 YARS2 TMEM237 GTF3C3 ZBTB6 LIN9 ERCC6L SUV39H2 BRIP1 CDCA7L FBXO5 CMAS DTD2 STRAP ERGIC2 SEC22B ALG10 E2F3 MAD2L1 NEMP2 ZBTB9 POLA1 CCDC91 IARS1 FERRY3 KIF4A SHPK NOL11 TOP2A MCM4 PGM3 MMS22L NCBP1 FUBP3 DTL CHEK1 METTL21A IPO8 PUS7 TSR1 ALDH5A1 PPIL1

Column: 41389_2020_245_MOESM5_ESM.xls-Sheet1-Random_genes
Caption: Supplementary data
Genes (11): CHEK1 RNGTT CAMK2N1 KCNN4 GAPT PARVG MGAT4A ALS2CL AKNA IL12B TNK2

Column: 41389_2020_245_MOESM5_ESM.xls-Sheet1-Unnamed_1
Caption: Supplementary data
Genes (40): DTL GTF3C3 DTD2 DBP PLCG2 MAD2L1 GOLT1B NOL11 ERGIC2 CD40LG UBASH3A PM20D2 PARVB FERRY3 TOP2A PIP4K2A SEC22B SEC23B BTG1 POLA1 IKZF4 ADA2 CYRIA CDCA7L BRIP1 CTLA4 EIF1B SAMSN1 FBXO5 HELB SUV39H2 GAB3 ALG10 SMC2 MCM4 TASL IARS1 CLEC4C DOCK8 PDE3B

Column: 41389_2020_245_MOESM5_ESM.xls-Sheet1-Unnamed_2
Caption: Supplementary data
Genes (40): TMEM273 PRSS8 GTF3C3 SLC68A1 CAMK2N1 CAPG FERRY3 IRGM SHISA5 FKBP1B TAFA1 TNFSF8 C1orf74 CYRIA CMAS BRCA1 EIF1B DMXL1 PGM3 MGAT4B PUS7 MS4A6A WIPF1 LILRA1 EPN1 OAT CCR6 STRAP ALS2CL GIMAP2 DOCK11 CHEK1 ITPR1 IRF8 SEC23B MSLN SNX20 CD3E KCNA3 CCDC91

Column: 41389_2020_245_MOESM5_ESM.xls-Sheet1-Unnamed_3
Caption: Supplementary data
Genes (43): POLA1 SLA2 LRRC42 NCBP1 ZBTB6 CTLA4 LYPLA2 NCR1 CCDC34 TMEM150C MCM4 MAD2L1 CYTIP RAB11FIP5 DBP PIM2 PM20D2 KIF4A SHPK PCBP4 ZNF831 C1orf74 ESF1 ARHGEF6 MMS22L NOL11 SLC35B3 PTPRC ALS2CL SMC2 BICDL2 DAZL CD8A PDE3B RUMY1 MROH7 PPM1K ERGIC2 ME2 TLR7 TNFRSF8 CD2 THEMIS

Column: 41389_2020_245_MOESM5_ESM.xls-Sheet1-Unnamed_4
Caption: Supplementary data
Genes (39): CAMK4 MAP3K11 LRRC42 DTL FUBP3 E2F3 VILL TMEM237 PPFIBP1 SIGLEC5 PITX1 CD84 ATM ESF1 TRAK1 ZBTB9 PPIL1 GIMAP7 INPP5D CCL22 CEACAM21 BTLA PPDPF TSR1 ITPRIPL1 MGAT4A ERCC6L MUC1 TRAF1 YARS2 SWAP70 GIMAP6 CYSLTR1 KCNN4 BTK DTD2 XCR1 TOP2A ZBTB6

Column: 41389_2020_245_MOESM5_ESM.xls-Sheet1-Unnamed_5
Caption: Supplementary data
Genes (44): KIF4A PM20D2 MCM4 CRLF3 LDAH OAT ALG10 PLK3 RARG ALDH5A1 DOCK10 SUV39H2 CDCA7L TXK KLF12 ELOVL1 IARS1 SEC22B NEMP2 PGM3 LIN9 ARHGAP25 SLC17A5 FLI1 KLRG1 PPDPF METTL21A GAB3 CLEC9A NDUFAF3 TNK2 SYNE3 ZBTB9 RASSF5 TWF2 LAX1 IPO8 FBXO5 GOLT1B CD180 FYN TLR6 BRIP1 IL12B
